Paper: PMC11130292
Source: Rummagene, which extracts columns of genes from supplementary tables. Genes are given as human symbols even where the study used another organism, and not in the table's order.

Column: 41421_2024_668_MOESM2_ESM.xlsx-in_vivo_29_hits-Unnamed_0; 41421_2024_668_MOESM2_ESM.xlsx-in_vitro_29_hits-Unnamed_0
Genes (29): ACTN2 AGT APOE BID CCND1 CENPT CLTA CNN2 CST3 CYP1A1 DGKE ELOB EPHA2 ESCO1 GCC2 HINT2 HOOK1 IFRD1 IFT172 MGAT4A PABPC1L PHIP PLEKHA1 RSRC2 TBC1D32 TGFB1 TSPAN15 TTN TUBE1

Column: 41421_2024_668_MOESM2_ESM.xlsx-in_vitro_FC_1_2or_0_8_P_0_05-Gene_Name
Genes (666): ABCB1 ABHD17A ACOT1 ACOT2 ACOT9 ACOX3 ACSF3 ACSL5 ACTN2 ADGRG6 ADI1 AFP AGO2 AGT AIF1L AIFM1 AKAP12 AKR1B10 AKR1C2 ALB ALG3 ALKBH7 ANXA2 APEX1 APLP2 APOA1 APOD APOE APOH ARF6 ARHGEF2 ASDURF ASGR2 ASIC1 ASNS ATAD3B ATOX1 ATP11A ATP1A2 ATP6AP2 ATRN ATXN10 AURKA AURKAIP1 AXIN1 B4GALT3 B4GAT1 BAG3 BAG5 BID BLOC1S1 BLOC1S4 BMS1 BOK BRK1 BTF3 BUB1 C2CD2L CALD1 CANX CAPNS1 CAPRIN1 CBR4 CBX4 CC2D1A CCDC117 CCDC124 CCDC167 CCDC61 CCDC8 CCDC85C CCDC88A CCNB1 CCND1 CCNDBP1 CCNL1 CCS CD163 CD55 CD58 CD74 CDC37 CDC42EP4 CDC73 CDCA2 CDCA8 CDIPT CEBPZ CENPT CEP250 CEP55 CEP85 CETN2 CETN3 CFAP100 CFDP1 CFI CHD2 CHDH CHST13 CIAO2B CIP2A CIT CKM CKS1B CLTA CLTB CLU CNN2 CNN3 COMMD3 COMMD9 COQ7 COX5B COX6B1 COX7C CPN2 CRELD2 CRTAP CRYZ CSNK1G2 CST3 CTNNAL1 CTNNBIP1 CYB5A CYP1A1 DAXX DCDC1 DCP2 DCTN2 DCTN3 DCTN5 DDA1 DDX27 DDX5 DDX51 DEK DENND4A DENND6A DERPC DFFB DGKE DHFR DHRS3 DHX8 DIXDC1 DKK1 DLC1 DNAJC25 DOT1L DUSP9 DUT DYNLRB1 EDEM2 EFHD2 EID2 EIF4A1 ELOB ENDOV ENOX2 EPHA2 EPOP EPS15L1 ERBB2 ERCC5 ERI3 ERN1 ERP29 ERRFI1 ERVMER34-1 ESCO1 ESPN EXOSC10 F11R F2 F5 FADD FAM133B FAM204A FASTKD4 FCF1 FCGRT FDFT1 FEZ2 FGA FGFR4 FGFRL1 FGG FKBP10 FKBP8 FKBP9 FMNL2 FOXJ3 FOXP4 FRAT2 FRRS1 GABARAPL1 GAL3ST1 GAPDH GAR1 GCC2 GCLC GCNT2 GDF15 GEMIN6 GET1 GGA2 GIGYF2 GINS2 GK GLG1 GLRX5 GLT8D1 GLUL GM2A GMNN GNB1L GNG5 GOLGB1 GOLM2 GOLPH3L GPAT4 GPATCH11 GRN GRPEL2 GSTA4 GSTM4 GTPBP2 GUF1 H1-0 HABP4 HADHB HAUS1 HEATR1 HELLS HGS HHEX HIGD2A HINT2 HKDC1 HLA-A HLA-C HMG20B HMGCR HMGCS1 HMMR HNRNPA0 HNRNPL HNRNPR HOGA1 HOOK1 HPX HSP90AB1 HSPA5 HSPB1 HTRA2 HTT IARS1 IDI1 IFIH1 IFRD1 IFRD2 IFT172 IGFBP1 IGSF8 IMP4 ING2 INIP INPP1 INPPL1 INSIG2 IP6K1 IRAK2 IRF2 IRF2BP2 ISG20 ITIH4 ITM2C JPT2 KBTBD7 KIF11 KIF15 KIF20B KLC4 KMT2C KPNA2 KPNA3 KTN1 LAMA5 LAMC1 LARS1 LASP1 LCOR LGALS3BP LGI1 LIG1 LIPA LIX1L LMAN2L LRPAP1 LTF MAFG MAGED1 MAGED2 MALSU1 MAP3K7 MAST3 MASTL MBD3 MBNL2 MCMBP MCRIP1 MDK MDN1 MEAF6 MED22 MED27 MEPCE METTL1 MGAT4A MIA2 MIA3 MID1IP1 MIS18A MOCS3 MON1B MPV17L MRPL10 MRPL12 MRPL14 MRPL20 MRPL24 MRPL37 MRPS14 MT-CO2 MTAP MTHFD1L MTPN MTRF1L MTX3 MUS81 MXRA8 MYBBP1A MYBL2 MYL12A MYO15B MZT2A NAAA NAB2 NACC1 NAF1 NAGPA NAPG NARS1 NARS2 NAT1 NBEAL1 NBEAL2 NCAPH NCOA3 NCOA7 NDC80 NDRG3 NDUFAF6 NDUFC1 NDUFS7 NEDD8 NFIC NFXL1 NHERF1 NID1 NIT1 NOC3L NOL6 NOLC1 NOMO3 NOP10 NOP2 NOTCH1 NOTCH2 NPTN NRBF2 NRBP1 NUCKS1 NUDC NUDCD3 NUF2 NUP62 NUSAP1 ORC5 ORC6 ORM2 OSTF1 P3H1 PABPC1L PAIP1 PBK PCK2 PCLAF PCM1 PCSK9 PDCD5 PDCL3 PDIA4 PDIA6 PDLIM7 PDPK1 PDXDC1 PECR PEF1 PEG10 PEX16 PFDN2 PFDN6 PFKP PGAM4 PGC PHB2 PHIP PHKA1 PHLDA1 PHLPP1 PHYH PKD2 PKN1 PLA2G6 PLBD2 PLEKHA1 PLGRKT PMM1 POLE3 POLE4 PPP1R12C PPP1R2 PPP4R2 PRIM2 PRKCD PRKCZ PRKDC PRRC2C PRSS8 PSEN2 PSME1 PSME2 PSME3 PTBP1 PYCR1 PYCR2 QSER1 RAB21 RAD23B RALA RALB RALY RANBP1 RAP2C RBIS RBM18 RBM38 RBMX RBMXL1 RBP4 RCL1 RIF1 RMND5A RNF10 RNF114 RNF121 RNF216 RPAP3 RPF1 RPL11 RPL19 RPL23 RPL24 RPL4 RPP38 RPS17 RPS6KC1 RPUSD3 RRAS2 RRBP1 RRP12 RRP36 RRP7A RSRC2 RSU1 RTF2 RTL8C RTRAF RYR1 S100A1 S100A10 S100P SAPCD2 SARDH SBDS SCAF11 SCARB1 SCGB1A1 SDC1 SDC4 SDF4 SDHAF2 SDHAF3 SEC62 SELENOF SELENOK SERBP1 SERF2 SERPINA1 SERPINA6 SERPINE1 SESN1 SESN2 SF3A3 SFXN1 SFXN4 SH3BP2 SH3BP5L SKA2 SKP1 SLBP SLC19A1 SLC20A1 SLC30A1 SLC38A3 SLC43A1 SLC7A11 SLMAP SMAP2 SMARCE1 SMC2 SMG1 SMIM24 SMLR1 SMOC1 SNAP29 SNRPD3 SNTB1 SNX13 SOX21 SPAG5 SPRY4 SPTAN1 SSR1 ST13 ST14 STAU1 STBD1 STIP1 STK24 STK38L STMN1 STUB1 STXBP4 SUMO1 SUMO2 SVBP SYAP1 SYNRG TACC1 TACO1 TARS1 TBC1D12 TBC1D32 TBCA TCEA3 TCEAL4 TCF3 TDG TEX10 TF TFAP4 TFPI TGFB1 THOC5 THTPA TIA1 TIMCC TIMELESS TMA7 TMC6 TMEM123 TMEM135 TMEM192 TMEM87B TMEM9 TMF1 TMLHE TNFRSF19 TNIP1 TNKS TNNI2 TNRC6B TP53RK TPRN TPT1 TRA2A TRA2B TRAF3IP3 TRAPPC3 TRIB3 TRIM15 TRIM24 TRIM41 TRIM56 TRIP11 TRIR TRMT1 TRRAP TSPAN15 TSPAN6 TTN TTYH3 TUBA3E TUBE1 TUFM TXLNA TXNDC5 TXNDC9 TXNIP TXNL4B TXNRD1 TYMS TYW5 UBA52 UBAP2 UBE2C UBE2E3 UBE2L6 UBIAD1 UBL4A UBL5 UBQLN1 UBR7 UBXN10 UBXN6 UFC1 UHRF1 UPF3A URB1 UTP11 UTP20 UTP23 UTP6 VBP1 VDAC1 VDAC2 VMA22 VNN1 VTN WAC WDR82 WNK1 WWTR1 YBX2 YES1 YWHAQ ZBTB17 ZC3H15 ZC3HC1 ZCCHC3 ZDBF2 ZNF622 ZWINT

Column: 41421_2024_668_MOESM3_ESM.xlsx--Gln_vs_Ctrl-Gene_Name
Genes (106): ACOT2 AFP AGT AKAP12 ALKBH7 APOA1 APOH ASNS ATP11A ATP1A2 BOK CAPRIN1 CCDC167 CCDC85C CETN2 CETN3 CIP2A CKM DCDC1 DIXDC1 DKK1 EID2 ENOX2 ERN1 ERRFI1 ERVMER34-1 ESPN FDFT1 FGA FGG FRAT2 GLUL GMNN GRPEL2 GTPBP2 H1-0 HELLS HHEX HMG20B HMGCS1 HMMR HPX IGFBP1 ING2 KIF20B LRPAP1 MAFG MAST3 MDK MUS81 MZT2A NARS1 NCOA7 NDC80 NFXL1 NHERF1 NUCKS1 NUF2 ORC6 PCLAF PDCD5 PGC PHKA1 PHLDA1 PRSS8 RANBP1 RBIS RBMXL1 RNF10 RNF216 RPL4 RRBP1 RYR1 S100A1 S100A10 SAPCD2 SDHAF2 SERF2 SERPINE1 SESN1 SESN2 SH3BP2 SMIM24 SMOC1 SNX13 ST13 ST14 STIP1 STMN1 TBC1D12 TBC1D32 TCF3 TFAP4 TGFB1 TMA7 TMC6 TNIP1 TNNI2 TRA2B TRIM15 TUBA3E TXLNA UBE2C UBXN10 UHRF1 ZWINT

Column: 41421_2024_668_MOESM4_ESM.xlsx-IP-MS-Gene_names
Genes (173): ACTBL2 AKR1D1 ALB ALYREF ANKRD26 ARL5B AZGP1 BTBD8 C11orf98 CALML5 CASP14 CCT3 CERK CFAP20 CKAP5 CLASP2 CSTA CTSW DCAF13 DCD DDX5 DEK DIMT1 DKC1 DSC1 DSG1 DSP EAPP EMG1 FABP5 FAU FBL FBRSL1 FLG2 FTSJ3 GDF15 GGCT GIPC1 GRN H1-0 H3-7 H3C15 H4C1 HNRNPA1 HNRNPM HNRNPU HRNR HSPA6 HSPA8 HSPA9 IFRD1 ILF2 JUP KIFC1 KPLCE KPRP LMNA MACROH2A1 MRPL16 MS4A10 MYH4 MYL6 MYO1C NACA NOL6 NOP2 NOP53 NOP56 NOP58 NPM1 NSUN4 NSUN5 NUMA1 PEG3 PES1 PLA2G2A PLCD3 PNKD POLDIP3 POLR2H PRDX1 PRDX2 PSMB2 PSMB5 PTRH1 RAD18 RBM39 RPL11 RPL12 RPL13 RPL14 RPL15 RPL17 RPL18 RPL18A RPL19 RPL21 RPL22 RPL23 RPL23A RPL24 RPL27A RPL28 RPL31 RPL32 RPL34 RPL35 RPL36AL RPL38 RPL4 RPL7 RPL8 RPL9 RPS10 RPS11 RPS13 RPS14 RPS15 RPS15A RPS16 RPS17 RPS18 RPS19 RPS2 RPS20 RPS23 RPS24 RPS25 RPS28 RPS29 RPS3 RPS3A RPS4X RPS4Y1 RPS5 RPS6 RPS7 RPS8 RPS9 RPUSD3 RRP9 RSL1D1 S100A8 S100A9 SBSN SEC23A SEC24A SERPINB3 SERPINB4 SHANK3 SLC25A3 SLC25A6 SPTBN1 SRP9 STON2 SUN2 TBC1D10B TCEANC2 TFB1M TGM3 TRA2B TRIM21 TRIM22 TRIM27 U2AF2 USP7 UTP18 VIL1 VIM YBX1 ZFYVE19 ZGPAT ZNF469

Column: 41421_2024_668_MOESM5_ESM.xlsx--Gln_vs_Ctrl-gene_name; 41421_2024_668_MOESM5_ESM.xlsx--Gln_KO-IFRD1_vs_WT-gene_name
Genes (10): BLOC1S1 H1-0 IFRD1 LAMA5 RPF1 RPL24 SELENOF STBD1 TMEM192 UBE2C
